Gene lists read by software from the paper's tables and supplementary files (Rummagene). Names were converted to human gene symbols, whatever the organism studied; row order is not kept.

Genes (112): ZNF367, FZD1, MFHAS1, IST1, FBXW2, ZBTB8B, KDM2B, HIC2, OSTN, PPP1R11, DNAJC14, RIMS2, CDS1, FAM169A, APPL1, CALHM5, ACKR2, PRCP, KCTD15, CASK, GRSF1, WWC2, NSD1, IGF2R, CCDC6, SYT13, LSM11, KCNK10, LRRC15, RPAP2, LCOR, SACK1F, NAIF1, NF2, WDR12, MYO5A, TCF21, ZBTB2, XKR4, TMEM33, LTB, SNX22, BEND4, EIF5A2, CNTFR, ZNRF3, MAPT, NOVA1, PRELID2, MIMS1, NUCKS1, PDZD8, UNC5D, ZNF652, MMP16, ADAM19, ACER3, AFAP1L2, MYLK3, ERBB4, TLCD5, SRRM4, AAK1, RUNX1T1, MYT1, RNF4, CRNKL1, ZBTB26, CRB3, EDNRB, ARLN, UBA6, BNC1, TANC2, QKI, KLF7, SLCO3A1, CLCN6, NRP2, ZNF532, HAPSTR1, BAG1, SAMD8, HSPA4L, CELF3, ABL2, ATG7, TRAF6, SMAD4, EHF, MTDH, GNL1, TMEM120B, KCND3, STRBP, ZNF37A, ZFYVE1, CDKN2AIP, CCNJ, MARCHF6, GRK5, RARB, FBXO28, TNIK, SLC2A14, ZNF512B, FRYL, CAMSAP1, REL, POLH, SCN3B, GALNT10
Column: JNC-170-0-s001.xlsx-miRWalk-genesymbol

Paper: PMC12884573
